Paper: PMC6329610
Gene lists read by software from the paper's tables and supplementary files (Rummagene). Names were converted to human gene symbols, whatever the organism studied; row order is not kept.

Column: pgen.1007799.s003.xlsx-Sheet1-Table_Association_between_observed_birth_weight_and_measured_gene_expression_in_RICHS_cohort
Caption: associated with BW with FDR<0.1, including XRN1, HSPA4, PLEKHA1, AGTR1, RSPO3, MRPL10, and CLDN7 (**S2 Table**)  Association between observed birth weight and measured gene expression in RICHS cohort.(XLSX)  Click here for additional data file
Genes (19): AGTR1, CCDC32, CLDN7, CLEC7A, HAUS4, HSPA4, HTRA1, ITPR2, METTL21A, MRPL10, PABPC4, PLEKHA1, PSG8, RSPO3, SCRN2, SPATA20, TBX20, TMEM87B, XRN1

Column: pgen.1007799.s003.xlsx-Sheet1-Unnamed_1
Genes (13): CLDN7, HAUS4, HTRA1, ITPR2, METTL21A, PABPC4, PLEKHA1, PSG8, RSPO3, SCRN2, SPATA20, TBX20, TMEM87B

Column: pgen.1007799.s004.xlsx-S3A-Table_LD_between_the_GWAS_lead_SNP_and_the_eQTL_lead_SNP_around_each_gene_identified_in_COLOC; pgen.1007799.s004.xlsx-S3A-Unnamed_1
Caption: as they are potentially on the causal pathway of BW, CO and CBMI. In **S3 Table**  LD (r2) between the GWAS lead SNP and the eQTL lead SNP around each gene identified in COLOC and MetaXcan.(XLSX)  Click here for additional data file
Genes (15): ADCY3, ARHGEF35, CD59, ETV7, HAUS4, ITPR2, METTL21A, MTOR, PLEKHA1, RPS9, SLC9D1, SPATA20, TBX20, TMEM87B, WNK2

Column: pgen.1007799.s004.xlsx-S3B-Table_LD_between_the_GWAS_lead_SNP_and_the_eQTL_lead_SNP_around_each_gene_identified_in_MetaXcan; pgen.1007799.s004.xlsx-S3B-Unnamed_1
Genes (26): ADCY3, AGTR1, ARF3, CCDC32, CILP, CLDN7, CLEC7A, DNAJC27, HAUS4, HSPA4, HTRA1, ITPR2, METTL21A, MRPL10, PABPC4, PLEKHA1, PSG8, RSPO3, SCRN2, SEMA3F, SPATA20, TBX20, TMEM87B, TROAP, TYW3, XRN1
